Paper: PMC5858180
Gene lists read by software from the paper's tables and supplementary files (Rummagene). Names were converted to human gene symbols, whatever the organism studied; row order is not kept.

Column: v1.xml-Table_1-mRNA
Genes (8): GAPDH, P2RX1, P2RX2, P2RX3, P2RX4, P2RX5, P2RX6, P2RX7
